Paper: PMC11211500
Source: Rummagene, which extracts columns of genes from supplementary tables. Genes are given as human symbols even where the study used another organism, and not in the table's order.

Column: 41598_2024_65612_MOESM1_ESM.pdf-1-Gene_Name
Genes (26): PIGR, SPRR3, ANXA2, LGALS3BP, SERPINA1, CD14, EGF, IGLL5, PTGDS, CLU, UMOD, AMBP, SERPINA5, H4C1, AMY2A, PGA3, ACTB, TF, ANXA1, VASN, KNG1, SERPINB3, FABP5, SERPINA3, SERPING1, ITIH4

Column: 41598_2024_65612_MOESM1_ESM.pdf-2-Gene_Name
Genes (30): SPP1, DNASE1, APOD, GPRC5C, LDHB, AGT, FGA, LCN2, PEBP1, HPX, CADM4, ACP2, GNS, NAGLU, ASAH1, HP, GAA, GLB1, ZG16B, APOA1, SERPINA7, EFEMP1, SERPINA6, CHMP5, PROCR, CTSD, SDCBP, S100A8, CEL, ANPEP

Column: 41598_2024_65612_MOESM1_ESM.pdf-3-Gene_Name
Genes (31): DPEP1, CHMP2A, BHMT, QPCT, ACP3, COL15A1, VTN, IGSF8, YWHAZ, COTL1, CPQ, IST1, SERPINB1, GSTA2, SOD3, PROZ, ALDOB, C3, CHMP1B, COL6A1, ENO1, AZGP1, A1BG, MAN1A1, ALDOA, CP, CDH1, APOE, CUBN, GGT1, S100A11

Column: 41598_2024_65612_MOESM1_ESM.pdf-4-Gene_Name
Genes (31): FBLN5, GGH, ANXA11, C4B, LRG1, C1RL, IGFBP7, CPN2, CA2, PFN1, STOM, ANXA5, CTBS, MSN, PKM, ENPEP, ATRN, CFI, LDHA, LRP2, ANXA3, OLFM4, SERPINC1, SERPINA4, HSPG2, MUC1, PGLS, GNB2, DPP7, A2ML1, DPP4

Column: 41598_2024_65612_MOESM1_ESM.pdf-5-Gene_Name
Genes (31): ANGPTL2, BTD, FBP1, CFL1, SERPINF1, ANXA4, RIDA, VTA1, PPIB, ARSA, PGK1, SIRPA, CTSC, BROX, A2M, IGFALS, HEXA, TPI1, EEF1A1, MME, NECTIN2, MMRN2, CPVL, RAP1A, PRDX1, FUCA1, GUSB, CETP, PDCD6IP, HEXB, LAMP2

Column: 41598_2024_65612_MOESM1_ESM.pdf-6-Gene_Name
Genes (31): CFB, LCP1, HYAL1, GPC3, CNTFR, ROBO4, PRCP, TALDO1, ALDH1A1, FAM3B, RAC1, CPM, ASS1, GNAI2, C16orf89, CTSH, AXL, MXRA8, GOT1, PRDX2, FN1, MDH1, BKGD, HSPA8, EZR, QSOX1, VPS4B, APOA4, GSTP1, CNTN1, PLD3

Column: 41598_2024_65612_MOESM1_ESM.pdf-7-Gene_Name
Genes (31): SLC12A1, CDHR2, ACY1, CNDP2, NHLRC3, IDH1, CDH11, CHMP4B, CDHR5, ARF1, HSPA1B, B4GAT1, PTGR1, SGSH, SCPEP1, PRSS8, SELENBP1, CBR1, MGAM, MANBA, GOLM1, NEU1, AOC1, PNP, XPNPEP2, TPP1, GAPDH, RAB11B, CDC42, PROM1, SLC3A2

Column: 41598_2024_65612_MOESM1_ESM.pdf-8-Gene_Name
Genes (31): GP6, NID1, RAB5C, GALNS, FAM3C, TKFC, SHMT1, GNA11, SLC12A3, SIRPB1, AKR1A1, GPI, SUSD2, ANTXR1, MCAM, HSPA5, TUBB4B, EPHB4, PLA2G15, RAB14, CAPG, PLBD2, PGLYRP2, CDH13, CKB, SERPINF2, CSF1, ITIH1, PGD, RAB7A, GDI2

Column: 41598_2024_65612_MOESM1_ESM.pdf-9-Gene_Name
Genes (31): LCAT, VNN1, CHL1, GPC1, CD84, GLA, GPC4, HSP90AA1, CLIC1, TSG101, CSPG4, PTPRJ, NECTIN4, CILP2, PCDH1, SERPIND1, GAS6, ST13, SIAE, ARF4, PROM2, C9, DDR1, SERPINB4, YWHAB, ANXA7, MAN2B2, EPS8L2, DDC, TRHDE, MELTF

Column: 41598_2024_65612_MOESM1_ESM.pdf-10-Gene_Name
Genes (31): PGM1, ABCB1, ACE, NPEPPS, CAPN1, PLS3, EHD4, TKT, TGOLN2, MAN2A1, ATP6V1A, BCAM, EPHB3, CAPN7, MYO1C, EPS8, MEGF8, SORL1, C4A, RDX, ATP6V1B1, COL4A2, ACTN4, RAB2A, ATP1A1, GLG1, ACE2, GNAS, PTPRS, SORD, CPNE8

Column: 41598_2024_65612_MOESM1_ESM.pdf-11-Gene_Name
Genes (15): DSG2, BAIAP2, FAT4, FREM2, UBA1, CILP, SORT1, COL6A3, IGF2R, TNXB, PTPRG, VCL, AHNAK, L1CAM, AGRN
